Gene lists read by software from the paper's tables and supplementary files (Rummagene). Names were converted to human gene symbols, whatever the organism studied; row order is not kept.

Genes (69): PISD, SERPINA1, RARS1, BRI3, CD52, BCL2, MS4A3, CPT1A, ATP6V0B, TP53I11, ADGRG3, ABCA1, TMEM140, CDK6, COX7C, TOMM7, GAB2, CCR6, NDUFB2, RPS21, PLAUR, ETFDH, FBXW8, MS4A2, PPA1, KIAA0319L, AQP9, DAPK1, GATA2, C5AR1, CAVIN2, DYSF, TYROBP, MYLIP, PLOD1, MAPK1, TNFRSF10B, ZDHHC18, LRRC26, CKAP4, PDK4, H2BC21, TRIM51, PHC2, PLIN2, CTSD, RTN3, SNRPG, SLC25A20, MRPL40, H3-3A, ITPRIP, MMD, FCER1A, SLC45A3, SNRPD2, RPS27, NADK, RTN2, OAZ1, CCND2, CA4, CEBPD, IFITM2, SPI1, H4C3, HDC, CPA3, FOS
Column: pgen.1001113.s007.xls-Sheet1-Gene
Caption: **Table S1**  Genes showing significant evidence of association with lipid meta-trait.(0.04 MB XLS)  Click here for additional data file

Genes (9): SLC45A3, CPA3, TRIM51, FCER1A, GATA2, ENPP3, HDC, MS4A3, MS4A2
Column: pgen.1001113.s008.xls-Sheet1-Gene
Caption: **Table S2**  Genes comprising the LL module.(0.02 MB XLS)  Click here for additional data file

Paper: PMC2936545
